Paper: PMC8761390
Gene lists read by software from the paper's tables and supplementary files (Rummagene). Names were converted to human gene symbols, whatever the organism studied; row order is not kept.

Column: v1.xml-Table_1-gene_id
Genes (61): PBX3, BCL11B, SYN1, GLI3, NFIB, FOXJ1, TBR1, FEZF2, EMX2, CXCL14, MAPT, CCND1, MKI67, FOXG1, DLX2, MEIS2, HOMER1, RSPO3, GFAP, MAP2, FOXP2, OTX2, NEUROD6, TUBB3, HES1, PAX6, DLG4, CALB2, NCAM2, RSPO1, NCAM1, KCNE2, NEUROD1, NEUROD2, SOX2, GBX2, FOXP1, EOMES, SOX1, BDNF, TRPM3, NEUROD4, SLC17A6, TTR, PCP4, AQP1, SLC1A3, SLC17A7, ASCL1, NES, OTX1, DCX, VIM, NEUROG1, IGFBP7, SATB2, NEUROG2, FEZF1, NFIA, DLL1, RSPO2

Column: v1.xml-Table_3A-Genes
Genes (40): GPNMB, RPP21, MRPS24, H4C3, ARHGAP11B, RPL37A, MT-ND3, NME2, TOMM5, ATP5ME, RPS29, UBE2V1, DLK1, NDUFA3, GPM6A, EMX2, RPL38, ANKRD1, S100A6, ATF3, HYOU1, MT-ND4L, MT-ATP8, MISFA, DLX1, HES1, IER3, NUDCD3, NPPB, TLN1, NDUFB1, DHX8, RNASEK, RPS27, TXNDC16, RPL17, C11orf98, COX16, PAM16, CEBPB

Column: v1.xml-Table_3B-Genes
Genes (71): PDZRN3, NUPR1, PLK2, PMEL, TPM1, PPP1R14C, RBP1, ATP2B2, SIX3, CCK, NEUROD6, SFRP2, DIPK1C, ANKRD1, S100A11, CFI, LRRC17, TWIST1, TAGLN, IGF1, KLHDC8A, GPNMB, NRN1, NEUROG1, ECEL1, SST, HECW1, WLS, LINGO1, KCNJ13, SEMA6D, CRH, ERICH5, GALNT5, SNTG1, NEFM, LUM, FBN2, TTR, NPPB, ZFYVE16, ID1, DLK1, NTS, SLIT1, UNC5A, ALDH1A1, LHX1, NR2F2, CDC20B, MAB21L2, NTN1, OTP, LYPD1, TPM2, PLS3, ADAMTS1, MYL9, CCL2, LGALS3, PLAC9, KCTD8, COL9A3, ACTA2, FSTL5, PMCH, COL4A1, CCNO, DCT, EFNA5, CALB2

Column: v1.xml-Table_3C-Genes
Genes (16): EDNRB, TRH, IFIT2, CRH, ASS1, CCL2, FIBIN, FAM107A, LAMA4, DCN, BBOX1, STMN4, PTN, GAL, SST, FN1

Column: v1.xml-Table_3D-Genes
Genes (54): RELN, RGS16, HES6, CDC20, ACTC1, MYL1, HOPX, CAPS, COL9A3, SFRP2, RASL11B, ECT2, ACTG2, ACTA2, CARTPT, TTR, FABP7, RSPO3, IGF1, FST, HMX1, MSX2, SPMIP6, CENPE, TNNI1, COL3A1, MYH3, HMMR, NSUN5, NRN1, TRH, ANKRD1, ID3, MYL11, ID2, LRRC17, TAC3, OTP, ISL1, IGFBP7, DHRS3, NDP, PMEL, TPM2, NTS, BUB1, TAGLN, BCAN, VEGFA, LYPD1, CRH, FOLR1, TNNC1, PRR11
